Source: Rummagene, which extracts columns of genes from supplementary tables. Genes are given as human symbols even where the study used another organism, and not in the table's order.

Genes (973): TMEM184B, RNF213, ABCA3, PRPF19, CERK, SLC27A2, UBE2E1, TMEM184C, RER1, CLCN6, RASGEF1B, CPD, TMEM50A, EEPD1, ZNF280D, OXSM, PRDX1, XRN2, INTS9, KIAA1671, ITM2B, SNX11, RHOB, PERP, RAN, LRRC59, MPDU1, TYSND1, UBE2S, ATRN, DSP, UBE2I, UBE2R2, MYBBP1A, MCM2, HK1, ATP13A3, PTPN1, VIM, SFPQ, BRI3, ERICH5, EFR3B, NUP214, PRR14L, FBN2, PMAIP1, PKP2, RPL3, NUP155, NUP205, SLC19A1, RRBP1, APPBP2, MEGF8, MYOF, SCAMP1, GNAI1, GNPTAB, SLC44A1, HSPA1L, FSCN1, KIAA2013, SNRPC, DNAJA1, RPS20, SUMO1, HLA-B, ANGEL1, CCNY, INTS10, KRT1, RPS25, MARCKSL1, TNPO1, RRM1, GPM6B, ADAM2, SLC23A2, FASN, SHMT2, TXNRD1, DNMT1, NOP2, PFKP, RBBP7, NUP88, SLC3A2, PKP4, USP5, SYT11, PRAF2, NUP98, RACK1, PPIA, TM9SF3, KRT2, CCDC102B, SLC11A2, CLGN, TDRD7, LHFPL2, TUFM, PI4K2B, GAA, CAV2, UBA3, ANTXR1, CTNND1, NRSN2, PSEN2, GTF3C1, BAZ1B, ATRX, BMPR1A, ARVCF, HERC4, RPL12, SGMS2, RCE1, ANO6, CRIM1, GPRC5C, SPPL2A, HTR2C, GATD3, PA2G4, RPS9, LRP10, SH3RF3, EIF4G1, MTDH, ATP13A2, ASPG, C5orf15, KIF11, XRCC5, KDM5A, GOLIM4, CD81, SMC1A, PGD, SEC24B, SF3B3, DLD, ERBIN, ECE1, MPP1, SLC2A13, ZDHHC17, GNAI3, FAM193A, PCNX3, HGSNAT, FKRP, ALDH5A1, HNRNPK, KPNA2, OTUD4, KLRF1, DLST, ATG3, C1orf116, SMC4, NOTCH2, RPL14, GLG1, CS, PCDH7, G6PC3, PIP4P2, SLC46A1, NPC1, XRCC1, ZDHHC14, EPB41L2, PCNT, PTPRG, GSR, VANGL1, HNRNPL, GNL3, VDAC2, ZC3H6, NUCLEOLIN, LMNB1, GLRX3, UBE2E3, UBE2O, CDC42, ALDH9A1, ATXN2L, DIDO1, PODXL, GNAQ, PLD1, AGPAT1, SLC35F6, STX6, GNAI2, HADHA, DIPK1A, DNAJC5, NECTIN2, SLC30A6, VEZT, CLCC1, PKHD1, CMTM4, PDHA1, SLFN11, RAP2B, PIP4P1, TBC1D5, CCT3, SLC39A1, TMEM245, ATP2C1, PSAT1, NUP93, CIAPIN1, CAST, SCAMP4, PRRC2C, DDHD1, UBE2Z, HSPA9, SLC38A2, POGZ, FAS, TECR, SLC39A10, IRS4, TMEM268, LPAR1, AARS1, PRDX4, WDR62, COLEC12, WDR70, DDX50, UBE3A, NPC1L1, CARM1, SCAF11, LMBRD1, NCAPG, GTPBP4, TSPAN15, GNA11, PHGDH, DHCR7, HP1BP3, BTN1A1, TMX1, F2RL1, MCOLN3, NOP56, EWSR1, RPL27A, DAGLB, RPS3A, ASPM, GANAB, FLOT1, DAZAP1, USP36, BOP1, HNRNPA1, GPM6A, NSUN2, HECTD1, MT-ATP6, TMX4, TMEM109, LYPLA2, PPAT, NCAPH, STEAP3, CMPK2, TNFRSF10D, ATIC, DDX21, SLC6A8, RRP1B, MTHFD1L, ELAVL1, CANX, RPL5, CYSTM1, TP53, GNAO1, BAG6, EPB41L3, M6PR, SVIP, TMEM87A, VAMP7, MARCKS, FAM229A, SORBS2, MCM5, NDST1, CERS1, RPL22, RELT, HACD3, SLC44A2, GNAS, PFN1, RALA, MAVS, MDFIC, SPEN, XPO5, RFFL, RP2, BTF3, CPNE3, REEP4, RPL7, SLC35E1, RPL18, ZDHHC6, LMTK2, SLC30A10, CAV1, TSPAN33, SEMA6A, SLC35B2, FLOT2, SH3PXD2A, DNAJA2, STT3A, TSPAN13, ATG7, PTGES3, PRSS3, RFX1, ATP11C, TAGLN2, ENPEP, RPS3, DNAJB7, CD63, RPS6, RSPRY1, ALDH18A1, ITIH2, EFR3A, RNF10, TRAP1, PPP2R1A, ZNF280C, ERP44, ZMYM2, TNFRSF10B, CSE1L, MDH2, ACAT2, PCBP2, CDC42SE1, DBN1, DNAJC6, FRS2, ZDHHC5, RBBP6, NDUFS7, HSP90AB1, HADHB, U2AF1, ZNF598, RAD50, SUN1, CCT7, SND1, ATP5F1A, FLG2, SF3B1, PLCD3, HRAS, ALG6, UBA2, RAPH1, MCOLN2, ARID1A, RPS8, SERINC3, ATXN2, SLC39A6, CHRNE, MAT2A, GLCE, KIAA0319L, ENO1, SFT2D3, NAT1, ZDHHC18, MRPS21, YES1, MKI67, RSF1, RUVBL1, VDAC3, RTN4, POP1, SLC1A5, RFTN1, TSPAN6, ATP1A1, STMN3, ADNP, NRP1, STOM, DCBLD1, SCARB2, PKM, MID1, ZC3HAV1, RAP2C, TCOF1, SLCO4A1, WNK1, CAPRIN1, MACROH2A1, STRAP, CYRIB, HMOX2, GPRC5A, SPRY4, NUP160, UNC5B, UBE2J2, EPHA5, SCAMP3, SLC7A1, SMN1, MYBPHL, CD151, VSTM2A, ABCG2, TRIP12, LAMC1, TCP1, PITRM1, MCM6, SLC5A3, CAD, STARD9, CD99, ATAD1, MAP4, CLTC, TLN1, PUS1, HABP4, ALK, SLC61A1, KMT2B, RPL18A, AKAP5, CNNM1, SMC3, KIDINS220, PFAS, CCNYL1, DHX9, AHCY, ABHD17B, ALDOA, TM9SF4, RPL15, UBE2E2, ANKS6, FN1, DMXL1, SMARCA5, CTPS1, MTHFD1, DEK, DDB1, CERS2, PCBP1, DDX20, MDC1, GPRIN3, VARS1, UCHL1, EIF3G, UBA1, HNRNPA3, EXOSC3, REEP5, MAP1B, ARL13B, KIF5B, KPNB1, RBM39, ALDH7A1, EXTL3, BPTF, UBE2D3, UBE2L3, FZD6, RFT1, SEC24C, KHSRP, BCLAF3, SLC41A1, CCDC136, RPL13, SPRED2, CCT5, VKORC1, SLC35F5, PRKDC, FLNA, DLAT, LAMA5, UBE2C, DPY19L3, ATP11B, ECEL1, NDFIP2, SLC25A3, RPL34, GSPT1, VAMP4, CDKAL1, HNRNPD, CCT8, RPS5, TMEM219, FNDC3A, DHX30, DGKE, PRG4, RPL11, B4GAT1, MYH9, ATP2A2, SPPL2B, RBBP4, TES, IFT81, PACC1, MCMBP, MCM7, PVR, FRAS1, RAP2A, NONO, B4GALT3, ATF7IP2, DSG2, SPRYD7, RPS16, CASK, SUSD5, BCLAF1, SLC39A14, KANK1, RELL1, CCDC8, SLC4A7, CCT2, ATP5F1C, MAN1B1, SHROOM3, ATP11A, LAMA3, CCT4, ILF3, SLC41A3, TAPT1, VCP, USP19, SNAPC4, TMEM115, UBE2T, CYB5R3, TNRC6A, EEF2, MYG1, HNRNPU, GART, EFTUD2, RPL6, TMEM97, ZNF592, RPS11, BAZ1A, CLCN7, GSTO1, KRT5, EEF1G, EIF3B, TMEM50B, CCT6A, RPSA, SEC16A, RPL4, ZBED2, IGF2BP1, BOD1L1, RGS19, MBLAC2, RAB21, PI4K2A, CKAP4, MTA2, ANTXRL, NOP58, ATP8B2, AK2, HNRNPC, MLEC, MFSD2A, UBE2K, PRDX6, MYCBP2, NFXL1, GNA14, OAT, DNAJC7, PSMC1, PIGN, PTGFRN, MATN3, AARS2, CLDND1, COL14A1, RPN1, PALM, C1orf159, ALDH3A2, UBTD2, PRPF8, RPL13A, IDH3A, SQSTM1, TMED1, CDC34, HCFC1, HNRNPUL1, MATR3, EBAG9, SELENOS, RAI1, EIF3I, KMT2D, FAM171A2, LBR, EPHA7, AUP1, CCS, FYN, HMGCS1, CD44, ADAM10, SUCLA2, MFSD1, PPP3R2, TMEM39B, YKT6, LHFPL6, STX8, TMEM179B, PLSCR1, ZDHHC13, PAG1, APOB, DDX1, LDHA, LTBP1, FLNB, LMF2, ABCE1, UBA6, TMPO, RBM26, FAM234A, TADA2B, KIF23, LAMTOR1, RDH11, MCOLN1, MYO6, ATP6V0A2, ABCC4, RRAS2, COL4A2, TMEM63A, RNF19B, LDHB, ADAR, APH1A, ARL6IP6, UBR5, NDRG1, STX12, SLC29A2, C11orf52, PCNA, P2RX4, KMT2A, EIF4B, NDFIP1, GOLGA7, MED1, OR1S2, UBA5, TUSC3, ITM2C, DSTN, ADSL, RANBP2, MCAM, CENPF, RBM14, TCERG1, ACO2, ADCY6, CSDE1, ZDHHC20, MSH6, CD9, ATF6, LEMD3, PACSIN3, SPPL3, PHIP, TUBA4A, PAICS, HSP90AA1, NUP153, DNTTIP2, SDHA, GNA13, SLC9A7, PRMT1, CLIP1, GTF2I, GEMIN5, ZFR, LARS1, GCN1, FAM219B, UBE2G1, SPRY2, TTYH3, LRRC7, ELAC2, IRS2, RANGAP1, LYN, PGK1, GEMIN4, SLF2, ERGIC2, MCM3, TMBIM1, UBE2M, FZD8, PALS1, SERBP1, CERS6, POM121, ACAT1, LEPROT, KRT9, SLC7A2, NUP188, TRAPPC3, PALM3, ABHD16A, TARS1, TPI1, DDX17, TMEM222, NCAM1, TOP2A, HECTD3, ELOVL5, UHRF1, HSPA4, CLN3, IMPDH2, PRSS1, LRPPRC, SLC38A10, CD276, SCARB1, CALR, PTK7, HSPA5, ABHD17A, STEAP2, TAX1BP3, DHX15, UBE2G2, GRIP1, TFRC, GAPDH, SUMO2, GPRIN1, SNAP23, LAPTM4B, SRRT, TKT, CD99L2, CMTM7, ZMYM4, IGF2R, C1QBP, ADGRG6, TMEM63B, ZC3H11A, HNRNPM, MED12L, AP1AR, STRADB, FOSL1, UQCC2, ACAA2, DAAM1, USP7, ARHGAP22, KDM3B, UBR4, SYCP2, RPS14, NDC1, MCM4, SPTBN4, SLC19A2, SUPT16H, RPL19, POMGNT1, PTCH1, HERC2, LUZP1, NUP210, MYADM, TBL3, EPRS1, SCAMP2, RPL7A, GRK6, SEMA4D, MTNAP1, PLP2, CKB, TSPAN3, SLC5A6, CNST, NUP50, CEMIP2, BCAM, NRAS, IGSF8, SLC38A1, LIMA1, SLC9A6, ZDHHC12, NUMA1, PRRC2A, GPR158, AASDH, TSPAN14, SLC15A4, LRRC1, OGT, EMD, ERGIC3, STX10, STEAP1, PARP1, JAK1, PCM1, PDIA3, SRRM2, CYC1, SPRY1, KRT10, RHBDD3, SNRNP200, RNASEK, LGR5, BACE2, SWT1, SORT1, TP53BP1, KRT16, SERINC1, BMS1, RHOU, SCAP, PLEKHA7, LPCAT1, SFT2D2, MDN1, SRPK1, TMT1B, FGG, APEX1, COIL, DLGAP2, MPP2, RPS2, TRAPPC11, ROR1, B4GALT7, RPL8, ACSL3, HSPD1, LSR, JOSD1, LNPEP, CLDN1, FAM171A1, LIFR, SLC30A1, PCDH9, POM121C, PROCR, ROBO1, AKAP12, SLC17A5, ACLY, B4GALT5, SCARF2, PSIP1, HSP90B1, DST, NPM1, ARL15, ANKMY1, ABCB6, MYO18B, EPHA3, DIPK1B, CYB5B, ENTPD7, MGA, TMEM168, DTNA, RCC2, CORO1C, SCRIB, RPA1, PPP2R2A, TOP1, CDIP1, STARD3NL, LARP1, LETM1, FBXL20, SELENOK, PSEN1, HLA-C, HUWE1, ALDH6A1, UBE2A, HRNR, S1PR2, ZYX, ATP9A, UFC1, TRIM28, AAAS, RNF11, GINM1
Column: 41467_2025_56716_MOESM3_ESM.xlsx-Palmitoylated_proteome-Gene_names

Genes (501): RHOB, SLC38A10, LRPPRC, RPL18A, COL4A2, LHFPL2, TUBA4A, DIDO1, SCAMP2, XRCC5, ATXN2, ZDHHC6, TMPO, RANBP2, DHX9, COL4A1, TMEM50A, RGS19, GAA, TTYH3, GNA13, HLA-C, MAP1B, STX12, LNPEP, RPS11, RPL34, BAZ1B, ATP13A2, HSP90AB1, TAPT1, TNFRSF10D, DDX17, FLOT1, NUP214, UBE2D3, SPPL2A, APH1A, MAP4, UBE2G1, DDX21, CAD, SRRT, ATP2C1, NOTCH2, RPL17, SLC19A1, LDHB, HNRNPA3, ATRN, MAVS, ANO6, FLNA, ERGIC2, UBE2E1, GAPDH, STEAP3, SLC9A7, SCRIB, AKAP12, TMEM63A, NCAM1, STARD3NL, STOM, RPL15, KMT2A, CYSTM1, ZDHHC17, GNAS, TLN1, MTDH, KMT2D, SEC16A, PRDX6, RAC1, EEF1A1, CD44, SCARF2, EIF4A1, TSPAN14, HACD3, TRIP12, SERBP1, PHGDH, H3C1, SLC35F6, UBA6, HECTD1, ADAR, ACAT2, EEF2, FAS, NUP153, STX8, RPL8, SLCO4A1, MCAM, PRDX1, B4GAT1, CDKAL1, RAP1B, EFR3A, ANKRD17, CCT2, FBXL20, KIF5B, MCOLN3, NPM1, RPSA, GPRIN3, ZC3HAV1, PALM, MLEC, MPP1, FLNB, MPP2, HMGCS1, TMEM184C, ALDH18A1, ARL6IP6, TP53BP1, SUN1, UBE2D1, CTNND1, ECE1, NPC1, PTK7, ATP11A, CD81, HERC4, GRK6, DDX3X, CD99L2, GPRIN1, RPS4X, UBA1, EPB41L2, VDAC2, POMGNT1, PARP1, ZDHHC18, RPLP0, PRAF2, TSPAN6, ANTXR1, YES1, HSPA4, VAMP4, RPL22, PALS1, GART, TRIM28, HSP90AA1, RPN1, CHD4, TSPAN15, DDX1, EIF4G1, SMARCA5, SNAP23, UBE3A, UFC1, NUP205, UBE2E3, PKM, SLC44A2, UBE2L3, PLD1, LMF2, DGKE, KIAA2013, UBA3, TMEM115, SLC44A1, CEMIP2, GNAI2, SLC39A10, ZDHHC5, PLSCR1, NRAS, SPRY4, TUBB4B, REEP5, GPM6A, EPHA7, DHX30, AGPAT1, SLC35B2, NOP2, CANX, LRP10, SORT1, IGSF8, KHSRP, RAI1, SCARB1, GLRX3, SFT2D3, SLC29A2, ACAT1, ZYX, PDIA3, PRKDC, ACTB, TUFM, LRRC7, CLDND1, RPS5, SFPQ, GSPT1, SRRM2, SPRYD7, VARS1, MATR3, CERS1, CCT7, CS, CSNK1G3, FYN, ABCB6, MDC1, SCAMP3, DNMT1, CASK, TXNRD1, ATP6V0A2, PRRC2C, NUCLEOLIN, ITM2B, FBN2, TBL3, ARVCF, HNRNPD, TCP1, ZDHHC13, SF3B3, GLCE, TNFRSF10B, PI4K2A, ADGRL2, ATXN2L, FN1, UQCC2, TMEM168, MBLAC2, CKAP4, CD151, HSPA9, ROBO1, SVIP, HNRNPM, ATP11C, UBE2T, TMEM63B, TSPAN13, RPL5, PLCD3, SLC7A2, TMX1, RACK1, UBE2K, KIF23, COIL, SLC38A2, SLC5A6, ZFR, CDIP1, CSNK1G1, NSUN2, CLN3, ARL15, KIDINS220, SCARB2, SPRY1, BCAM, PRPF8, RRP1B, MYH9, FUS, SLC5A3, RPS2, HADHA, GNAO1, ERBIN, SYNCRIP, PTGFRN, GNA11, B4GALT3, ADAM10, FLOT2, MEGF8, PIP4P1, USP19, LBR, COLEC12, RRBP1, UBR5, M6PR, UBE2N, EPRS1, ACO2, EXTL3, SCAP, FAM234A, RTN4, UBE2I, ATP2B1, HNRNPUL1, PODXL, DHCR7, GNAI3, MKI67, ITM2C, HLA-B, IDH3A, CPD, MYBBP1A, ALDOA, ELOVL5, NUP210, SLC17A5, SLC38A1, SLC39A14, LYPLA2, ATG3, LRRC1, TSPAN3, SERINC3, DNAJC5, PCBP1, RALA, PACC1, TARS1, CCDC8, RAN, GNAQ, ALDH9A1, ARID1A, ABHD17B, ATP1A1, TECR, UBE2C, IRS4, HGSNAT, ABCC4, CAV1, SCAMP1, MCOLN1, PACSIN3, BMPR1A, VEZT, FKRP, B4GALT7, DAGLB, GOLIM4, SUPT16H, SLC2A13, ACSL3, PLP2, IGF2R, PCBP2, G6PC3, VCP, VAMP3, ACAA2, PKP4, TCOF1, CCT8, RANGAP1, LAMTOR1, CLGN, SND1, CCNY, PVR, HNRNPL, LYN, LRRC59, ATP9A, HSPA1A, NDC1, OAT, VDAC3, RFT1, SRPK1, DTNA, UBE2S, HUWE1, UBA2, TMEM185B, SCAMP4, CCT3, FNDC3A, VANGL1, RAP2B, JAK1, ROR1, ALDH6A1, AUP1, ATP11B, ABHD16A, SLC39A6, EEF1G, RPL7, UBE2O, CLCN7, LMTK2, MTHFD1, SLC61A1, UBE2E2, CCNYL1, FRAS1, NDST1, CD9, GNAI1, BPTF, PRRC2A, IGF2BP1, SERINC1, CD63, UBE2M, ATP2A2, LDHA, TUBB, TMEM50B, ERGIC3, STEAP2, TOP2A, DSG2, EFR3B, RPS3A, BOD1L1, TRAPPC3, PI4K2B, SLC7A1, RSPRY1, ZDHHC14, KIAA0319L, CERS6, CDC34, NRP1, SLC41A3, ALG6, TMX4, RFTN1, SLC1A5, RPL3, SLC30A1, CERS2, TUBA1B, LSR, CAV2, RPS3, NUP155, MDH2, GOLGA7, POM121C, RAD50, SUSD5, RBBP4, FASN, RCC2, HNRNPK, USP5, KPNB1, RPS6, HSPD1, TMEM97, GLG1, RPL4, PKP2, TFRC, AK2, MACF1, SLC46A1, HNRNPH1, DPY19L3, ENO1, HNRNPU, EEPD1, CD276, RP2, RFX1, SHMT2, CLTC, RRAS2, HCFC1, ARL13B, DNTTIP2, RPS8, UBC, PCM1, AHCY, SAFB, RPL10, RPL27A, FAM171A2, SEMA6A, ATP13A3, NECTIN2, PERP, TES
Column: 41467_2025_56716_MOESM3_ESM.xlsx-Palmitoylated_proteome_Stat-ID

Paper: PMC11805987
